Paper: PMC12590003
Source: Rummagene, which extracts columns of genes from supplementary tables. Genes are given as human symbols even where the study used another organism, and not in the table's order.

Column: mmc7.xlsx-Taok2_Human_physical_target-Official_Symbol_Interactor_A
Genes (52): ABITRAM, AURKC, BSCL2, BTNL9, C3orf52, CD6, CDC42, CIC, CIDEB, CKM, CLMN, EGLN3, EMD, ESR1, ESR2, IGF1R, IL17RA, KCNS3, KRAS, LMBR1L, LTBR, LTC4S, MAGEA9, MAP2K3, MAP2K6, MAP3K7, MAPRE1, MAPRE3, MCAT, MEN1, NMUR2, PBXIP1, PCDHB16, PDE2A, PDE3A, PIM1, RAF1, SEC61B, SEC62, SLC39A8, SQSTM1, STK25, STK26, SYNE3, TAOK2, TAOK3, TEX2, TH, TNFAIP3, TOP3B, ZDHHC1, ZRANB1

Column: mmc7.xlsx-Taok2_Human_physical_target-Official_Symbol_Interactor_B
Genes (31): AIP, ALDH18A1, ARB2A, CTSA, GLB1, H2AC14, HADHA, HADHB, KLHL12, KLHL36, KRTAP6-3, MAP2K3, MAP2K6, MAP3K7, MAPRE1, PDCD10, PIP4K2A, PIP4K2B, PIP4K2C, PLOD1, RCHY1, S100A7, STK24, STK25, STK26, TAOK1, TAOK2, TAOK3, TUBA1A, TUBB, USF1

Column: mmc7.xlsx-Human_unique-TAOK2_interactors_human_from_BioGRID; mmc7.xlsx-Overlap-humnan_Official_Symbol_Interactor
Genes (75): ABITRAM, AIP, ALDH18A1, ARB2A, AURKC, BSCL2, BTNL9, C3orf52, CD6, CDC42, CIC, CIDEB, CKM, CLMN, CTSA, EGLN3, EMD, ESR1, ESR2, GLB1, H2AC14, HADHA, HADHB, IGF1R, IL17RA, KCNS3, KLHL12, KLHL36, KRAS, KRTAP6-3, LMBR1L, LTBR, LTC4S, MAGEA9, MAP2K3, MAP2K6, MAP3K7, MAPRE1, MAPRE3, MCAT, MEN1, NMUR2, PBXIP1, PCDHB16, PDCD10, PDE2A, PDE3A, PIM1, PIP4K2A, PIP4K2B, PIP4K2C, PLOD1, RAF1, RCHY1, S100A7, SEC61B, SEC62, SLC39A8, SQSTM1, STK24, STK25, STK26, SYNE3, TAOK1, TAOK2, TAOK3, TEX2, TH, TNFAIP3, TOP3B, TUBA1A, TUBB, USF1, ZDHHC1, ZRANB1
